Paper: PMC10776601 (part 15 of 47)
Source: Rummagene, which extracts columns of genes from supplementary tables. Genes are given as human symbols even where the study used another organism, and not in the table's order.

Column: 41598_2024_51427_MOESM2_ESM.xlsx-8_ShScr_TMZ_Jensen_Enrichr-Unnamed_26
Caption: DMSO and shMfn1 TMZ cells, respectively, detected in three replicates per condition (Supplementary Dataset **S1**)  Supplementary Dataset S1
Genes (258): ACOT2, ACOT7, ACTN1, ACTN4, ACTR2, ADAM9, AGRN, AGT, ALDOA, ANGPT2, ANXA1, ANXA2, AP1B1, AP1M1, AP2M1, APEX1, APLP2, APRT, ARCN1, ARFIP1, ARSA, ATP1B3, ATP6AP2, ATP6V0D1, ATP6V1C1, ATP6V1E1, B2M, BASP1, BTD, CA14, CA6, CAD, CALM3, CALR, CCT3, CD2AP, CD44, CD9, CDC42, CDH2, CDV3, CFL1, CHMP4B, CKB, CNPY2, COL5A1, COPE, COPS5, CRLF1, CTNNA1, CTNNA2, CTSB, CTSC, CTSD, CTTN, CYB5A, DAG1, DCXR, DDB1, DDX17, DDX39B, DIP2B, DLD, DNAJC3, DNM1, DNM1L, DNM2, DPYSL2, DPYSL3, DTD1, DYNC1LI1, EEF1A1, EEF1G, EHD1, EIF2S2, EIF4B, EIF4G1, EMILIN1, ENAH, ENG, EZR, FARP1, FBXO2, FKBP4, FLNB, FLNC, FN1, FUCA2, GAA, GAPDH, GART, GFAP, GLRX3, GNG12, GNPDA2, GOT2, GRB2, GSN, GSTM1, GYG1, H3-3A, H4C1, HADH, HNRNPA1, HNRNPC, HNRNPH1, HNRNPK, HPRT1, HSP90AA1, HSPA4, HSPA8, HSPA9, ITGA4, ITGA6, ITGAV, ITPA, KPNB1, KRT8, L1CAM, LACTB2, LAP3, LCP1, LDLR, LIF, LIPA, LMAN2, M6PR, MANF, MAP1B, MAP1S, MAP2K1, MAP4, MAPK1, MARCKS, MARCKSL1, MET, MIF, MYH10, NEB, NECAP2, NLN, NME1, NRCAM, NSF, NUCLEOLIN, NUTF2, P4HB, PAK2, PDIA3, PDIA6, PDLIM5, PFKL, PFKP, PGD, PGK2, PGM2, PHB2, PHGDH, PKLR, PLAUR, PLBD2, PLEC, PLXNA1, POSTN, PPA1, PPIB, PRDX6, PRMT5, PSMA3, PSMB3, PSMC6, PSMD1, PSMD2, PSME1, QSOX1, RAB2A, RAB7A, RAC1, RAN, RANGAP1, RDX, RENBP, REXO2, RHOA, RNPEP, RPL14, RPL21, RPL35A, RPL9, RPRD1B, RPS10, RPS11, RPS13, RPS19, RPS2, RPS20, RPS3, RPS3A, RPS4X, RPS5, RPS6, RPS7, RUVBL1, SCP2, SDHA, SDHB, SEC13, SEC31A, SERPINH1, SERPINI1, SF3A1, SH3GL1, SHMT2, SIAE, SIL1, SKP1, SNCA, SND1, SNRPD2, SNRPD3, SNRPE, SNX6, SPTBN1, STAM2, STX7, TALDO1, TCP1, TFG, THOP1, TIA1, TIMP1, TJP2, TLN1, TMPO, TNFRSF1A, TNPO1, TOM1, TPD52, TPI1, TPM1, TPM4, TPR, TRNT1, TTC1, TUBA4A, UBE2K, UCHL5, UGDH, VAMP8, VAPA, VASP, VCL, VDAC1, VPS35, WDR77, YKT6, YWHAG, YWHAH

Column: 41598_2024_51427_MOESM2_ESM.xlsx-8_ShScr_TMZ_Jensen_Enrichr-Unnamed_27
Caption: DMSO and shMfn1 TMZ cells, respectively, detected in three replicates per condition (Supplementary Dataset **S1**)  Supplementary Dataset S1
Genes (247): ABI1, ACLY, ACO1, ACP1, ACTN1, ADRM1, ADSL, AGRN, AKR1A1, ALDOA, ANXA1, ANXA11, ANXA5, AP1B1, AP1M1, AP2M1, APEX1, APOE, ARFIP1, ARHGDIB, ARPC3, ATG3, ATG7, ATP1B3, ATP6AP1, ATP6V0D1, ATP6V1E1, ATP6V1G1, AXL, B2M, CADM1, CALR, CANX, CAPZA2, CBR3, CCT2, CD2AP, CD44, CD9, CFL1, CHMP4B, CLIC1, CNBP, CNPY3, COPG2, COX6B1, CTSB, CTSC, CTSD, CTTN, DBNL, DCLK1, DDB1, DDX17, DIP2B, DLD, DNAJB11, DNAJC3, DNM1L, DNM2, DPYSL2, DPYSL3, DYNC1LI1, DYNC1LI2, DYNLL1, EEF1A1, EEF1G, EEF2, EHD1, EIF2S1, EIF4E, EIF5A, EIF5B, EMILIN1, ENO3, ERP29, EWSR1, EZR, FAH, FARSA, FBXO2, FDPS, FLNC, FN1, GAA, GGH, GLRX3, GM2A, GNPDA1, GOT1, GPC6, GSTM1, GUSB, HADH, HGS, HNRNPA1, HNRNPA3, HNRNPK, HSP90AA1, IAH1, IDH1, IDH2, IDH3A, IGF2R, ILF2, IST1, ITGAV, ITM2B, ITPA, KIF5B, KRT8, LAP3, LCP1, LDLR, LGMN, LMNA, MAP1S, MAPK1, MCM3, MDH2, ME1, MFGE8, MRI1, MYH10, MYL6, MYO1C, NAA15, NAGA, NAMPT, NANS, NAP1L1, NEB, NECAP1, NECAP2, NEDD4, NES, NPM1, NRCAM, NSF, NUCLEOLIN, P4HB, PABPC1, PAFAH1B1, PCOLCE, PDCD6IP, PDIA6, PFN1, PGAM1, PGD, PGLS, PHB2, PICALM, PLAUR, PLBD2, POSTN, PPA1, PPT1, PRKAR1A, PRKG1, PSMD1, PSMD2, PSMD3, PSMD5, PTGES3, QPCT, RAB10, RAB14, RAB2A, RAB7A, RAN, RANGAP1, RBBP7, RDX, RHOA, RHOG, RNPEP, RPL18A, RPL26, RPL35, RPS10, RPS11, RPS12, RPS14, RPS19, RPS2, RPS20, RPS23, RPS5, RPS6, RPS8, RPSA, RRM2, SCRIB, SDHB, SEC13, SEC23B, SERPINH1, SH3GL1, SHMT1, SIAE, SKP1, SLC12A7, SLC25A5, SNCA, SNRPE, SNX5, SNX9, SOD1, SOD2, SORD, SORT1, SPTBN1, SPTBN2, SSBP1, ST13, STAM2, STAT1, STX7, SUCLG2, TARDBP, TF, TFG, TIMP1, TIMP2, TLN1, TMOD1, TMOD3, TMPO, TNFRSF1A, TOLLIP, TPD52, TPM4, TPT1, UCHL3, UGDH, UNC5C, USP5, VAMP8, VCL, VDAC1, VDAC2, VIM, VPS28, VPS35, VPS37C, XPNPEP1, YKT6

Column: 41598_2024_51427_MOESM2_ESM.xlsx-8_ShScr_TMZ_Jensen_Enrichr-Unnamed_28
Caption: DMSO and shMfn1 TMZ cells, respectively, detected in three replicates per condition (Supplementary Dataset **S1**)  Supplementary Dataset S1
Genes (238): AAK1, ACO1, ACO2, ACOT7, ACTC1, ACTL6A, ACTN1, ACTN4, ADPRH, ADRM1, AGL, AGRN, ALB, ANGPT2, ANXA1, ANXA11, ANXA2, AP1B1, AP1M1, AP2M1, APEX1, APOE, APRT, ARHGDIB, ARSB, ATG7, ATP6V0D1, ATP6V1G1, ATXN2L, B2M, BIN1, BTD, CACYBP, CANX, CAP1, CAPZA2, CD2AP, CD44, CDH13, CFL2, CHMP4B, CLIC1, COPG1, COX6B1, CPE, CRK, CTNNA1, CTNNA2, CTNNB1, CTSB, CTSC, CXCL10, DAG1, DBN1, DBNL, DCT, DDX17, DNAJC3, DNM1, DNM1L, DPYSL2, DYNC1LI1, DYNC1LI2, DYNLL1, EEF1A1, EEF1A2, EHD3, EIF2S1, EIF3L, EIF4E, EIF4G1, EIF5A, EIF5B, ENG, ENO3, ENPP5, EPDR1, EWSR1, EZR, FARSB, FKBP4, FKBP9, FLII, FTH1, GALNT2, GART, GLA, GLRX3, GNPDA1, GPC6, GRB2, GSN, GUSB, GYG1, HADHB, HAGH, HNRNPA1, HNRNPC, HSP90AA1, HSPA1A, HSPA4, HSPG2, IFNAR2, IGF2R, IGFBP7, IMMT, IST1, ITGA6, ITPA, KRT8, KXD1, LACTB2, LAMP2, LAP3, LDLR, M6PR, MAP1B, MAP1S, MAPK10, MATN2, MDH1, ME1, MIF, MINPP1, MSN, MTHFD1, MYADM, MYH9, NAA15, NAMPT, NECAP1, NEDD4, NMT1, NRCAM, NSF, NUCLEOLIN, OTUB1, P4HB, PAFAH1B1, PAICS, PDIA4, PDIA6, PFKL, PFKM, PGD, PGM1, PGM2, PIN1, PKD1L1, PKM, POSTN, PPIA, PRDX6, PRKACB, PRMT5, PSMC5, PSMD1, PSMD3, PSMD5, PSME2, PTPN11, RAB1A, RAB7A, RAD23A, RANGAP1, RAP2B, RCN1, RHOA, RPL13A, RPL14, RPL18A, RPL21, RPL23, RPL26, RPL35, RPL7, RPL7A, RPLP2, RPS10, RPS12, RPS13, RPS2, RPS26, RPS6, RPS7, SCRIB, SDC4, SDHA, SEMA4B, SERPINF1, SERPINI1, SF3B1, SFPQ, SGTA, SLC25A5, SNCA, SNRPN, SNX5, SORD, SPTB, STAT1, STX7, SUCLG2, TALDO1, TARDBP, TBCA, TCP1, TF, TIMP1, TKT, TLN2, TM4SF1, TMOD1, TMOD2, TMOD3, TNPO1, TNPO2, TOLLIP, TPD52, TPI1, TPM1, TPM3, TPM4, TPT1, TSN, TUFM, UCHL3, UNC5C, VAMP8, VAT1, VCL, VDAC1, VDAC2, VPS28, VPS37B, WASF2, WDR77, YWHAZ

Column: 41598_2024_51427_MOESM2_ESM.xlsx-8_ShScr_TMZ_Jensen_Enrichr-Unnamed_29
Caption: DMSO and shMfn1 TMZ cells, respectively, detected in three replicates per condition (Supplementary Dataset **S1**)  Supplementary Dataset S1
Genes (226): ABI1, ACLY, ACOT7, ACTC1, ACTN1, ADAM9, ADSL, AIMP2, ALB, ANKFY1, ANXA1, ANXA11, ANXA2, ANXA4, ANXA5, AP1B1, AP2M1, API5, APLP2, APRT, ARPC2, ARPC5, ARSB, ASNS, ATG3, ATG7, ATP1B3, ATP5MF, ATP6V0D1, ATP6V1G1, ATP6V1H, ATXN2L, BMP1, BST2, C1RL, CA14, CA6, CALM3, CALU, CANX, CAPN2, CBX3, CD2AP, CD44, CDK2, CFL1, CHMP4B, CKAP5, CKM, CMPK2, COL1A1, COL4A5, COPG2, COPS7A, CORO7, COTL1, CP, CPE, CTNNA1, CTPS1, CTSB, CTSC, CTSD, CYB5A, DHFR, DKK3, DNAJA1, DNAJA2, DNAJB11, DNM1, DNM2, DPYSL2, DPYSL3, DYNLL2, EEF1A1, EIF3B, EIF4E, EIF4G1, EOGT, ERP29, EZR, FARSB, FBXO2, FERMT2, FKBP1A, FKBP4, GALC, GAPDH, GFAP, GFPT1, GLA, GLRX3, GNAO1, GNPDA2, GSR, GSS, GUSB, H4C1, HADH, HNRNPA1, HNRNPAB, HSP90AA1, HSPA2, HSPA4, HSPG2, IAH1, IMMT, ITGA4, ITGA6, KHSRP, KPNA3, KRT8, LCP1, LDLR, MAGOH, MAP1B, MAP1S, MAP2K1, MAP4, MAPRE1, MARCKS, MATN2, MDH2, MET, MFGE8, MIF, MOV10, MTHFD1L, MYADM, MYH10, MYH9, NAA15, NME1, NRCAM, NSF, NUTF2, PADI2, PAFAH1B1, PDCD6IP, PDIA3, PDIA4, PFKM, PGD, PICALM, PKLR, PKM, PLBD2, PLSCR3, POSTN, PPIA, PPID, PRKAR1A, PRMT5, PROCR, PSMA1, PSMA3, PSMB1, PSMD1, PSMD3, PSMD8, PSME1, RAB11B, RAB14, RAB2A, RAB5C, RDX, RHOA, RNASE4, RPL13, RPL21, RPL23, RPL6, RPL7, RPLP2, RPS12, RPS13, RPS17, RPS25, RPS3, RPS9, SCLY, SDHB, SEC31A, SERPINF1, SERPINI1, SFPQ, SH3GL1, SLC25A4, SLC25A5, SNCA, SND1, SNX5, SOD1, SORD, SPTAN1, SPTBN1, SPTBN2, SQSTM1, STX7, STXBP2, SUCLG1, TAGLN2, TBCA, TCN2, TCP1, TF, TIMP1, TLN1, TM4SF1, TMOD2, TMOD3, TNFRSF1A, TNPO2, TOM1, TPM1, TUFM, TXNRD1, USP5, VAMP8, VASP, VCL, VDAC1, VDAC2, VPS28, VPS37C, WASF2

Column: 41598_2024_51427_MOESM2_ESM.xlsx-8_ShScr_TMZ_Jensen_Enrichr-Unnamed_30
Caption: DMSO and shMfn1 TMZ cells, respectively, detected in three replicates per condition (Supplementary Dataset **S1**)  Supplementary Dataset S1
Genes (221): AAK1, ABI1, ACP1, ACTL6A, ACTN1, ACTN4, ACTR3, ADAM9, ADSL, ALB, ALDOC, ANKFY1, ANXA2, ANXA5, AP1B1, AP2B1, AP2M1, APEX1, API5, APLP2, APOE, ATG3, ATP1B3, ATP5MF, ATP6V1A, ATP6V1B2, B2M, BMP1, C1RL, CALM3, CALR, CANX, CD2AP, CD44, CD9, CMPK1, COL1A1, COPG1, COPG2, CPE, CTNNB1, CTSB, CTSC, CTTN, DAG1, DBNL, DCPS, DCXR, DDB1, DHFR, DNM1L, DNM2, DPYSL3, DSTN, DYNC1LI2, EEF1A1, EEF2, EHD1, ENG, EWSR1, EZR, FARP1, FBXO2, FERMT2, FIS1, FKBP1A, FKBP3, FKBP4, FKBP9, FUS, G3BP1, GAPDH, GCLC, GLB1, GNPDA1, GRB2, GSR, H4C1, HADHB, HGS, HNRNPA2B1, HNRNPK, HNRNPL, HSP90AA1, HSPA4, HSPG2, IAH1, IDH1, IQGAP1, ITGA6, ITGAV, KPNA4, KPNB1, KRT8, LAP3, LCP1, M6PR, MAGOH, MAP2K1, MAPK10, MAPRE1, MCM3, MET, MIF, MINPP1, MYH9, NAA15, NEB, NES, NIF3L1, NME1, NMT1, NONO, NSF, NUTF2, OAF, PACSIN2, PCMT1, PDIA3, PDIA4, PFN1, PGD, PGLS, PGM1, PGP, PLAUR, PLEC, POSTN, PPA1, PPIA, PPIB, PPID, PPP2R5D, PRKAR1A, PRKG1, PROCR, PSMA1, PSMA3, PSMA6, PSMD1, PSMD3, PSMD8, PTPN11, RAB2A, RAB7A, RAC1, RAN, RANBP1, RAP2B, RCC2, RHOA, RPL15, RPL19, RPL21, RPL27, RPL27A, RPL28, RPL35A, RPL7, RPS11, RPS12, RPS16, RPS28, RPS5, RPS6, RPS8, RPSA, S100A10, SCRIB, SDHA, SEC23B, SERPINF1, SF3B1, SHMT2, SLC25A4, SNCA, SOD3, SORBS1, SORT1, SPARCL1, SPTBN1, SQSTM1, SRSF2, STAM2, STX7, TAGLN2, TALDO1, TCP1, TF, THOP1, TKT, TLN2, TMOD3, TMPO, TNFRSF1A, TOM1, TPI1, TPM1, TPM3, TPM4, TRNT1, TSG101, TUBA4A, TXNDC5, UBE2K, UCHL5, UGDH, UGGT1, UNC5C, USP14, VAMP8, VAPA, VCL, VDAC1, VIM, VPS26A, VPS28, VPS35, VPS37B, YWHAG, YWHAZ

Column: 41598_2024_51427_MOESM2_ESM.xlsx-8_ShScr_TMZ_Jensen_Enrichr-Unnamed_31
Caption: DMSO and shMfn1 TMZ cells, respectively, detected in three replicates per condition (Supplementary Dataset **S1**)  Supplementary Dataset S1
Genes (212): ACTC1, ACTL6A, ACTN1, ACTN4, ADSL, AGT, ALB, ANXA1, ANXA11, ANXA2, ANXA4, ANXA5, AP1B1, AP1M1, AP2B1, ARCN1, ARL8B, ARPC3, ARPC4, ARSA, ATP1B3, ATP6AP1, ATP6V0D1, ATP6V1B2, B2M, BIN1, CAD, CALR, CANX, CASP8, CD2AP, CD44, CD9, COPA, COPG1, COPS3, COX6B1, CP, CRLF1, CTNNB1, CTSA, CTSB, CTSC, CTSD, CYCS, DBN1, DBNL, DCT, DCXR, DDB1, DDX39B, DIP2B, DNAJC3, DNM2, DPYSL3, DRG1, DYNC1LI1, DYNLL1, EEF1A1, EEF1A2, EHD1, EIF2S2, EIF5, ENPP2, ERP29, EZR, FARSA, FKBP1A, FKBP4, FN1, GAA, GALK1, GLO1, GLRX3, GNAS, GOT2, GPD1, GRHPR, GSR, HADHB, HAGH, HDGF, HNRNPC, HPRT1, HSP90AA1, HSPE1, HSPG2, IDH1, IFNAR2, IGF2R, ITGA6, ITM2B, KCTD12, KHDRBS1, KPNB1, KRT8, LAP3, LCP1, LONP1, LYPLA1, MAP1B, MAP1S, MAP2K1, MAPRE1, MCM3, MCM4, MFGE8, MOV10, MSN, MTAP, MTHFD1, MYO1C, NAA15, NEB, NEO1, NIT2, NME1, NMT1, NPC1, NSF, NUCLEOLIN, NUTF2, OXSR1, PADI2, PCMT1, PDCL3, PDIA3, PDIA6, PFKM, PFN1, PGAM1, PGK1, PGM1, PIN1, PLAUR, PLSCR1, POSTN, PPA1, PPP1CA, PRKG1, PROCR, PRPSAP1, PSMA4, PSMC1, PSMD1, PSMD6, PSMD8, PSME2, RAB10, RAB2A, RAET1E, RCC2, REXO2, RHOC, RPL18, RPL21, RPL26, RPL28, RPL35, RPS10, RPS12, RPS2, RPS20, RPS25, RPS27, RPS3, RPS3A, RPS5, RPS7, RTN3, SCRIB, SDHA, SDHB, SEC13, SEC24C, SERPINF1, SET, SH3GL1, SHMT1, SLC25A4, SLC25A5, SNCA, SND1, SNRPE, SOD1, SORT1, SPTBN1, SRSF2, SSBP1, STX7, SUCLG1, TALDO1, TCP1, TF, TLN1, TMOD2, TNFRSF1A, TPM1, TPM3, TRNT1, TXNL1, UBE2K, UNC5C, VAMP8, VCL, VCP, VPS26A, VPS26B, VPS28, VPS35, YWHAH, YWHAZ

Column: 41598_2024_51427_MOESM2_ESM.xlsx-8_ShScr_TMZ_Jensen_Enrichr-Unnamed_32
Caption: DMSO and shMfn1 TMZ cells, respectively, detected in three replicates per condition (Supplementary Dataset **S1**)  Supplementary Dataset S1
Genes (214): AAK1, ACLY, ACTN4, ADRM1, AGL, AKR1A1, ALB, ALDOA, ANGPT2, ANXA11, ANXA2, ANXA5, AP1B1, AP2B1, AP2M1, APLP2, ARL8B, ARPC2, ARSA, ATP1A2, ATP6V0D1, ATP6V1G1, B2M, BAX, BIN1, BST2, CALM3, CANX, CD109, CD2AP, CD44, CDK2, CHMP4B, CIAPIN1, CNPY2, COPB2, COPE, COX6B1, CP, CPE, CRK, CS, CTNNB1, CTPS1, CTSA, CYCS, DAG1, DBN1, DDB1, DDX17, DDX39B, DENR, DERA, DIP2B, DLD, DNM2, DYNC1LI1, EEF1A1, EEF1A2, EEF2, EFHD2, EHD3, EIF2S1, ENAH, ENG, ERP44, ETF1, EWSR1, EZR, FBXO2, FKBP3, FKBP4, FLII, FN1, FUCA1, FUS, GAA, GALK1, GFAP, GFPT1, GLB1, GNG12, GNS, GOT2, GPD1, H4C1, HADHB, HAGH, HGS, HNRNPH1, HSP90AA1, HSPA2, HSPG2, HSPH1, IDH2, IGFBP4, IGSF8, ILF3, ISG15, ITGA6, KPNA4, KTN1, LAMB2, LAP3, LTA4H, MAP1S, MAP2K1, MAPK14, MAPRE1, MCM2, MCM3, MCM4, MDH2, MET, MFGE8, MIF, MYO1C, NAA15, NAPA, NECAP2, NES, NIF3L1, NIT2, NME1, NMT1, NPC1, NPC2, NPM1, NSF, PADI2, PAFAH1B1, PAFAH1B2, PCOLCE, PDCL3, PDIA3, PDIA6, PFKM, PGAM1, PGD, PGM1, PHB1, PICALM, PLA2G15, PLBD2, PLSCR1, PLSCR3, POSTN, PPID, PPIH, PPP1CA, PRDX6, PRKACB, PSMA6, PSMC3, PSMD1, PSMD6, PSMD7, QPCT, RAB1A, RAB7A, RAN, RANGAP1, RAP2B, RDX, REXO2, RPL10, RPL17, RPL21, RPL27, RPL28, RPL35, RPS11, RPS13, RPS19, RPS20, RPS8, RTN3, S100A10, SCRIB, SDHA, SEC13, SEC24C, SERPINF1, SET, SFPQ, SLC25A4, SLC25A5, SNCA, SND1, SOD3, SORT1, SPARCL1, SPTB, STAT1, STX12, TF, TKT, TLN1, TLN2, TMOD2, TMOD3, TMPO, TNFRSF1A, TPM1, TPP2, TRNT1, TXNDC9, UNC5C, VCL, VDAC1, VDAC2, VPS26B, VPS28, YWHAZ

Column: 41598_2024_51427_MOESM2_ESM.xlsx-8_ShScr_TMZ_Jensen_Enrichr-Unnamed_33
Caption: DMSO and shMfn1 TMZ cells, respectively, detected in three replicates per condition (Supplementary Dataset **S1**)  Supplementary Dataset S1
Genes (186): ACO1, ACOT7, ACTN4, ADAM9, AGRN, ALB, ALDH7A1, AMPD2, ANP32A, ANXA2, ANXA5, AP2B1, AP2M1, APEX1, APLP2, ARPC5, ARSA, ATG3, ATP1B3, ATP6AP2, ATP6V0D1, ATP6V1B2, ATXN2L, BAX, BIN1, CAD, CALM3, CALR, CD2AP, CD44, CD9, CMPK1, CNPY2, COPA, COPB2, COPE, COPS7A, CRLF1, CTNNB1, CTSB, CTTN, CYCS, DBNL, DCT, DDB1, DDX17, DDX39B, DHFR, DIP2B, DKK3, DLD, DNM2, DSTN, DYNC1LI2, DYNLL1, DYNLL2, EEF1A1, EEF1A2, EEF1G, EHD3, EIF2S2, EIF3E, EIF3L, EIF4E, EIF6, ERP29, EWSR1, EZR, FBXO2, FKBP1A, FLII, FUS, GAPDH, GNAI3, GOT1, GOT2, GRPEL1, GSR, GUSB, HDHD2, HGS, HNRNPD, HNRNPF, HPRT1, HSP90AA1, HSPA1A, HSPA4, HSPA8, HSPG2, IGF2R, ILF3, ITGA4, ITPA, KRT8, KXD1, LAP3, LCP1, LGALS9, LNPEP, MAP2K1, MAPK1, MCM2, MCM4, MCM5, MDH1, MIF, MINPP1, MTAP, MYH9, MYL6, NECAP1, NMT1, NPC1, PAFAH1B1, PDCD6IP, PDXK, PFKL, PFKP, PGD, PHB1, PKM, PLAUR, PLBD2, PLEC, PLSCR3, PMEL, PPA1, PPIB, PPID, PSMA2, PSMA4, PSMA5, PSMD12, PSMD7, RAB1A, RAB7A, RAD23A, RAP2B, RHOA, RPL18A, RPL19, RPL23, RPL26, RPL29, RPS11, RPS12, RPS23, RPS24, RPS6, RTN3, SCLY, SCP2, SCRIB, SDHB, SEC13, SEC31A, SEMA4C, SERPINB8, SERPINF1, SLC45A2, SND1, SNRPD3, SNX3, SORD, SPTBN4, SRI, STX7, TF, THOP1, TKT, TMEM106B, TMOD2, TMOD3, TPD52, TPI1, TPM4, TRNT1, TUFM, TXN, UNC5C, VAMP8, VCL, VCP, VDAC1, VDAC2, XPNPEP1

Column: 41598_2024_51427_MOESM2_ESM.xlsx-8_ShScr_TMZ_Jensen_Enrichr-Unnamed_34
Caption: DMSO and shMfn1 TMZ cells, respectively, detected in three replicates per condition (Supplementary Dataset **S1**)  Supplementary Dataset S1
Genes (185): AAK1, ACOT7, ACTN4, ADI1, ALDH7A1, ANXA1, ANXA11, ANXA4, ANXA5, AP1B1, AP1M1, APEX1, ARPC4, ATG3, ATP1B3, ATP5MF, ATP6V0D1, ATP6V1B2, BCAT1, BIN1, BLVRA, BTD, CAD, CALM3, CALR, CAMK2D, CANX, CD2AP, CD44, CD9, CDK2, CNPY2, COL1A1, COPA, COPB1, COPS4, CRLF1, CTNNB1, CTPS1, CTSD, CTTN, CUL5, DBN1, DCT, DLD, DNM1, DYNC1I2, EEF1A1, EIF2S1, EIF3G, EIF3I, EIF4B, EPB41L2, EZR, FASN, FKBP4, FKBP9, FN1, GAPDH, GCLC, GFAP, GLB1, GNAI2, GNAO1, GOT2, GRHPR, GSTO1, HAGH, HGS, HNRNPA2B1, HNRNPC, HSP90AA1, HSP90B1, HSPA8, HSPD1, HSPG2, IAH1, IDH2, IGF2R, IQGAP1, ITGA4, ITGA6, KRT8, KXD1, LGMN, LXN, M6PR, MAP1B, MAPK14, MCAM, MCM3, MCM5, MCM6, MDH1, MIF, MYADM, MYO1C, NEB, NME1, NUCLEOLIN, NUDT21, P4HB, PADI2, PDIA3, PDIA4, PFKM, PFN1, PGAM1, PGD, PICALM, PKM, PLIN3, PMEL, PPIA, PPIH, PRDX3, PRDX6, PRKAR1A, PRPS1, PSMA1, PSMA6, PSMC3, PSMC5, PSMD2, PSMD4, PTGDS, RAB1A, RAD23B, RAN, RANGAP1, RCN1, RENBP, RHOA, RHOG, ROCK1, RPL21, RPL24, RPL28, RPS11, RPS12, RPS23, RPS8, RPS9, RPSA, SCP2, SCRIB, SDC4, SDHA, SDHB, SEMA4C, SET, SLC25A5, SND1, SOD1, SPARCL1, SQSTM1, SRI, STAM2, STAT1, STX12, STX7, SUCLG1, SUCLG2, SULF2, TAGLN2, TALDO1, TF, TFG, TKT, TLN1, TMPO, TNFRSF1A, TPM1, TPM3, TPM4, TSG101, TUFM, TWF2, UNC5C, VAMP8, VCL, VDAC1, VPS37C, VWA5A, WDR77

Column: 41598_2024_51427_MOESM2_ESM.xlsx-8_ShScr_TMZ_Jensen_Enrichr-Unnamed_35
Caption: DMSO and shMfn1 TMZ cells, respectively, detected in three replicates per condition (Supplementary Dataset **S1**)  Supplementary Dataset S1
Genes (166): ACOT7, ACTC1, ACTL6A, ACTN4, ADPRH, AGT, AKR1A1, ALB, ALDOA, ANXA5, AP1B1, APEX1, ARPC2, ASS1, ATP1B3, ATP6V0D1, ATP6V1G1, B2M, BCL2L13, CALM3, CANX, CAPRIN1, CD2AP, CD44, CDK2, CHMP4B, CNN3, CNPY2, COL1A1, COL4A5, COL5A1, COPB2, COPG2, COX6B1, CPE, CRLF1, CSTB, CTNNB1, CUL5, CXCL10, DBNL, DCLK1, DCT, DDX6, DLD, DNM1, DNM2, DPYSL2, DYNC1LI1, DYNLL1, EEF1A1, EIF3H, EML2, ERP29, EWSR1, EZR, FH, FKBP4, GALC, GALK1, GAPDH, GART, GNAI2, GNAS, GSR, H4C1, HADHB, HSP90B1, HSPA4, HSPA8, HSPG2, IAH1, IGF2R, ITM2B, ITM2C, KCTD12, KRT8, LAMB1, LAP3, LCP1, MANBA, MAP1B, MAP1S, MAP2K1, MAPK14, MAPRE1, MARCKS, MCM3, MCM6, MDH2, MET, MIF, MYADM, NEDD4, NES, NME1, NPC1, NUCLEOLIN, PAFAH1B1, PAIP1, PDIA4, PFKP, PGAM1, PGD, PLAUR, PPIB, PPID, PPP1CA, PRDX3, PRDX6, PRKACB, PRKAR1A, PRPSAP1, PSAT1, PSMA2, PSMA6, PSMC3, PSMD1, PSMD12, PTPN11, QPCT, RAB5C, RAB7A, RAET1E, RANGAP1, RASA3, RPL19, RPL21, RPL23, RPL28, RPS10, RPS23, RPSA, SCP2, SCRIB, SDC4, SEC23A, SERPINF1, SFN, SFPQ, SHMT2, SLC25A5, SNX1, SOD2, SORD, SQSTM1, SRSF2, TBC1D9B, TF, TFG, TFPI, THBS1, TIMM13, TKT, TM4SF1, TMEM106B, TNFRSF1A, TSG101, TWF1, UBE2K, UCHL5, UNC5C, VDAC1, VDAC2, VPS28, XPNPEP1

Column: 41598_2024_51427_MOESM2_ESM.xlsx-8_ShScr_TMZ_Jensen_Enrichr-Unnamed_36
Caption: DMSO and shMfn1 TMZ cells, respectively, detected in three replicates per condition (Supplementary Dataset **S1**)  Supplementary Dataset S1
Genes (162): ABCF1, ACTN1, ACTN4, ADAM9, ADPRH, AGL, AK2, ALB, ALDH7A1, APEX1, APLP2, ARL3, ATP1B3, ATP6AP2, ATP6V0D1, ATP6V1B2, ATXN2L, BIN1, CAD, CALU, CANX, CD2AP, CDK2, CKAP5, CMPK1, CMPK2, CNN3, CNPY3, COPB1, COPG1, CRLF1, CTTN, CXCL10, DDB1, DDX39B, DKK3, DLD, DNM1, DPP3, DPYSL2, EEF1A1, EEF1A2, EIF3A, EIF3F, EIF5, ENAH, ENG, EOGT, ERP29, FDPS, FERMT2, FKBP1A, FKBP3, FLII, FN1, GAA, GALK2, GAPDH, GNAI2, GNB1, GPD1, HGS, HSP90AA1, HSPA2, HSPG2, HSPH1, IDH1, IGF2R, IMMT, LTA4H, MACF1, MAP1S, MAPK1, MATN2, MCM2, MCM3, MCM4, MET, MIF, MOB4, NAP1L1, NCSTN, NDRG1, NEB, NIT2, NME1, NUCLEOLIN, OAT, OTUB1, PABPC1, PAFAH1B1, PAICS, PFKM, PFN1, PIN1, PLA2G15, PLBD2, PLIN3, PMEL, PPA1, PPIA, PPIH, PPP1CA, PRDX5, PRKAR1A, PROCR, PSMA2, PSMA3, PSMA4, PSMA5, PSMC1, PSMC2, PSMD2, PSMD5, QPCT, RAB11B, RAB14, RAB7A, RAD23B, RPL10, RPL12, RPL13A, RPL21, RPL27, RPL35, RPS10, RPS13, RPS7, RTN3, SEC13, SHMT1, SHMT2, SIL1, SLC25A5, SND1, SNX3, SOD1, SORBS1, SPTB, SPTBN4, SRSF2, STRN3, SUCLG2, TAGLN2, TALDO1, TBC1D9B, TCP1, TLN1, TNFRSF1A, TPD52L2, TPM3, TRNT1, TUFM, UBE2K, UCHL5, VAMP8, VCP, VDAC2, VPS26A, VPS37B, WDR77, YWHAZ

Column: 41598_2024_51427_MOESM2_ESM.xlsx-8_ShScr_TMZ_Jensen_Enrichr-Unnamed_37
Caption: DMSO and shMfn1 TMZ cells, respectively, detected in three replicates per condition (Supplementary Dataset **S1**)  Supplementary Dataset S1
Genes (161): AAK1, ACLY, ACTC1, ALB, ANXA5, AP2B1, APLP2, APRT, ARCN1, ARL3, ARL8B, ARPC2, ATG7, ATP5MF, ATP6V0D1, AXL, BIN1, CALD1, CALU, CAPRIN1, CD44, CDK2, CHMP4B, CMPK1, COL1A1, COPA, COPB1, COPB2, CORO1B, CS, CTNNB1, CYCS, DBNL, DDX5, DDX6, DHFR, DNAJB11, DNM2, DPYSL2, DYNC1LI1, DYNC1LI2, EEF1A1, EEF1A2, EEF1D, EEF2, EIF2A, EIF3G, EIF3L, EML2, EOGT, EWSR1, EZR, FABP5, FH, FKBP1A, FKBP3, FKBP4, FLII, FUCA1, GALK1, GAPDH, GLO1, GRPEL1, GSR, HGS, HNRNPL, HSPD1, HSPE1, IDI1, ILF2, IQGAP1, ITGA6, KRT8, L1CAM, LAMTOR3, LGMN, LIF, MACF1, MAP1S, MAPK10, MCM2, MCM3, MCM5, MFGE8, MIF, MOB4, MYADM, MYH9, NAPA, NEDD4, NIF3L1, NMT1, PABPC1, PADI2, PAFAH1B1, PDIA6, PGD, PGP, PHB1, PIN1, PKM, PLEC, PMEL, PPT1, PROCR, PSMA6, PSMD2, PSMD3, PSME1, PURA, RAB10, RAB7A, RAP2B, RHOA, RPL21, RPL23, RPL26, RPL35A, RPLP2, RPS12, RPS13, RPS3A, RPS8, SCRIB, SDHA, SEC23A, SEC24C, SFN, SHMT2, SLC25A4, SNRPE, SNX1, SNX2, SNX9, SOD1, SOD3, SPTBN4, STAM2, STRAP, STRN3, SUCLG1, TARDBP, TCP1, TF, TLN1, TM4SF1, TOLLIP, TUBA4A, TUFM, UBE2K, UCHL3, UNC5C, VAMP8, VDAC1, VDAC2, VPS26A, VPS26B, VPS28, WDR77, YARS1, YWHAZ

Column: 41598_2024_51427_MOESM2_ESM.xlsx-8_ShScr_TMZ_Jensen_Enrichr-Unnamed_38
Caption: DMSO and shMfn1 TMZ cells, respectively, detected in three replicates per condition (Supplementary Dataset **S1**)  Supplementary Dataset S1
Genes (159): ABI1, ACO1, ACOT1, ACTC1, ACTN1, ACTN4, ADPRH, AK2, AP1B1, APEX1, ARL3, ARL8B, ATG7, ATP5MF, ATP6V0D1, ATP6V1A, BMP1, C2, CALM3, CALU, CAMK2D, CANX, CD151, CD44, CDC42, CDK2, COPA, COPB1, COPB2, COPE, CS, CTPS1, CTTN, CXCL10, CYCS, DBN1, DCT, DDX6, DLD, DLST, DNAJC3, DNM1, DNM2, DYNC1I2, DYNC1LI1, DYNC1LI2, EEF1A1, EEF1A2, EIF3B, ENAH, EOGT, EPB41L2, ERC1, FH, FKBP4, FKBP9, FLNA, GAA, GAPDH, GCLC, GLA, GNAS, GNB1, GRHPR, GRN, GRPEL1, HNRNPC, HSP90B1, HSPA2, HSPG2, IDH2, IFNAR2, LAP3, LCP1, LDLR, MAP1B, MAPK10, MCM4, MCM6, MCTS1, MYADM, MYL6, NAMPT, NAPA, NDRG1, NES, NEU1, NSFL1C, NUCLEOLIN, PGD, PGP, PHB1, PIN1, PKM, PLAA, PLAUR, PMEL, PPA1, PPIB, PPP5C, PRKAR1A, PSAT1, PSMA1, PSMA3, PSMA6, PSMC2, PSMC6, PSMD2, PSMD3, RAB10, RAB11B, RAB1A, RAB1B, RANGAP1, RCN1, RHOA, RHOC, RPL23, RPL24, RPL26, RPL27, RPL27A, RPL28, RPL29, RPS12, RPS8, RPS9, RTN4, SCRIB, SDHB, SEC23A, SERPINB8, SFN, SHMT1, SLC25A5, SNX2, SOD1, SORT1, SQSTM1, SRI, STXBP2, SUCLG1, TF, THOP1, TIA1, TLN1, TLN2, TMEM106B, TNFRSF1A, TUFM, TWF2, TXN, UBE2V2, UNC5C, VCP, VDAC1, VDAC2, VPS26B, VPS28

Column: 41598_2024_51427_MOESM2_ESM.xlsx-8_ShScr_TMZ_Jensen_Enrichr-Unnamed_39
Caption: DMSO and shMfn1 TMZ cells, respectively, detected in three replicates per condition (Supplementary Dataset **S1**)  Supplementary Dataset S1
Genes (155): AAK1, ACACA, ACLY, ACO1, ACTC1, ACTN4, ADH5, AIMP1, AK3, ALB, ALDOA, AP1B1, APEX1, APOE, ARL8B, ARPC3, ASAH1, ASS1, ATP1A2, ATP6V0D1, ATP6V1A, BAX, BIN1, BST2, CALM3, CANT1, CANX, CAPZA2, CD2AP, CD44, CDH13, CDK2, CHMP4B, CMPK1, COL5A1, COPA, COPB1, CPE, CST3, CTTN, DBN1, DDX39B, DKK3, DNAJC10, DNM1, DNM2, DYNC1LI2, EEF1A1, EEF1A2, EEF1G, EEF2, EHD3, EIF3B, ENG, ERP29, EWSR1, EZR, FBLN1, GALNS, GLG1, GNAI3, GNG12, GSR, GSTM2, HDHD2, HGS, HPRT1, HSPA2, HSPA4, HSPG2, HSPH1, LAP3, LCP1, LIN7C, LNPEP, MAP1B, MAPK1, MCM6, MET, MYL6, NACA, NAMPT, NAPA, NDRG1, NME1, NMT1, NSFL1C, OAT, PABPC1, PCNA, PDIA4, PDIA6, PFN1, PGP, PIN1, PLAA, PMEL, POSTN, PPIA, PPIB, PPID, PRDX1, PRDX5, PRKAR1A, PROCR, PSMA4, PSMC5, PSMD1, PSMD12, PSMD3, PSME1, QPCT, RAB14, RAB5C, RAP1A, RAP2B, RCN1, REXO2, RPL24, RPS11, RPS20, RPS5, SCRIB, SEC23A, SFN, SHMT2, SKP1, SLC25A4, SLC45A2, SNCA, SND1, SNRPN, SNX5, SNX9, SPTB, SPTBN4, SQSTM1, STAM2, SUGT1, TARDBP, TCP1, TIMM13, TLN1, TMOD3, TNFRSF1A, TWF1, TWF2, TXN, UBE2N, UBR4, VCP, VDAC1, VDAC2, VPS28, XPNPEP1

Column: 41598_2024_51427_MOESM2_ESM.xlsx-8_ShScr_TMZ_Jensen_Enrichr-Unnamed_40
Caption: DMSO and shMfn1 TMZ cells, respectively, detected in three replicates per condition (Supplementary Dataset **S1**)  Supplementary Dataset S1
Genes (156): ABI1, ACLY, ACTC1, ADAM9, AHCY, AK2, ALB, ANKFY1, AP2B1, APOD, APOE, ATG7, ATP6V0D1, ATP6V1A, BIN1, CALU, CAMK2D, CANX, CD109, CD2AP, CDC37, CHMP4B, CIAPIN1, CKAP5, CMPK1, CNN3, COPA, COPB2, COPS4, CORO1C, CTBP1, CTNNB1, CXCL10, CYCS, DCTN2, DDB1, DDX17, DDX39B, DDX6, DLD, DNAJC3, DNM1, DNM2, DPYSL3, EEF1A1, EEF1A2, EIF2S2, EIF4G1, EIF5, EIF6, EML2, EPB41L2, EWSR1, EZR, FARP1, FARSA, FBLN1, FERMT2, FIS1, FKBP9, FUCA2, GALC, GAPDH, GLG1, GLO1, GLOD4, GNAO1, GNAS, GPD1, GRPEL1, GSTO1, GSTP1, HADHB, HDHD2, HSP90B1, HSPD1, HSPG2, IGFBP4, IGSF8, IQGAP1, ITM2B, LAMTOR3, LAP3, LTA4H, MARCKS, MCM3, MET, MMS19, MYADM, NCSTN, NEU1, NPC1, NUCB1, PABPC1, PACSIN2, PAFAH1B1, PCNA, PDHB, PFKL, PFKM, PIN1, PKM, PLSCR1, PPIA, PPIC, PPID, PPIH, PRKAR1A, PSAT1, PSMA4, PSMD1, PURA, RAB14, RAB1B, RAB5C, RAB7A, RAP1A, RHOA, ROCK1, RPL13A, RPL21, RPL26, RPL27, RPL28, RPS10, RPS6, RTN4, SDC4, SERPINB8, SLC25A4, SLC25A5, SLC45A2, SND1, SNX3, SOD1, SORD, SPARCL1, SRI, SRSF2, STX12, SUCLG2, TAGLN2, TF, THBS1, TIMM13, TLN1, TMOD2, TNFRSF1A, TWF1, TWF2, USO1, VDAC1, VDAC2, VPS28, YWHAZ, ZYX

Column: 41598_2024_51427_MOESM2_ESM.xlsx-8_ShScr_TMZ_Jensen_Enrichr-Unnamed_41
Caption: DMSO and shMfn1 TMZ cells, respectively, detected in three replicates per condition (Supplementary Dataset **S1**)  Supplementary Dataset S1
Genes (147): ABI1, ACACA, ACAT1, ACOT7, ACTN1, ACTN4, ADAM9, ADH7, ADPRH, AHCY, AHNAK, AK2, ALB, ANKFY1, APOD, APOE, ARL3, ARL8B, ARSB, ATP1A1, ATP6V1B2, BAG6, BCL2L13, BTD, CALM3, CAMK2D, CANT1, CD2AP, CD44, CDH13, CDK2, CHMP4B, CMPK2, COL4A5, COPA, COPB1, COPS5, CPE, CST3, CTNNB1, CTTN, CYCS, DCTN1, DCTN2, DDX5, DKK3, DNM2, EEF1D, EIF2S1, EIF3F, EIF6, EML2, ERP29, EZR, FBLN5, FIS1, FKBP1A, FLNA, GALNS, GAPDH, GART, GLG1, GNAS, GNB1, GSN, GSR, HGS, HNRNPD, HNRNPH1, HSPA8, HSPD1, HSPG2, IGF2R, IMPDH2, IQGAP1, ITGA6, KPNB1, KXD1, L1CAM, LAP3, MACF1, MAP1B, MAPK1, MAPRE1, MCM2, MET, MINPP1, MYADM, MYH9, MYL6, NAA15, NDRG1, NME1, NUCB1, NUCLEOLIN, PAFAH1B1, PCOLCE, PGK1, PHB1, PICALM, PIN1, PKM, PMEL, PPA1, PPT1, PRDX3, PRDX5, PRKAR1A, PSMA6, PSMC6, PSMD1, PSME2, RAB14, RAP2B, RCN1, RPL13A, RPL26, RPS13, RPS7, RSU1, RTN3, SDCBP, SFN, SHMT1, SHMT2, SLC25A4, SLC45A2, SPTBN4, SQSTM1, STRN3, STX12, STXBP2, SUCLG1, SYNGR1, TBC1D9B, TCN2, TF, TLN2, TNFRSF1A, TSG101, TUBA4A, UBE2V2, VCL, VDAC1, VPS28, VPS35, WDR77

Column: 41598_2024_51427_MOESM2_ESM.xlsx-8_ShScr_TMZ_Jensen_Enrichr-Unnamed_42
Caption: DMSO and shMfn1 TMZ cells, respectively, detected in three replicates per condition (Supplementary Dataset **S1**)  Supplementary Dataset S1
Genes (149): ACACA, ACLY, ADAM9, AGT, AK3, ALB, ALDH7A1, ALDOA, APEX1, APOE, ARCN1, ATG7, ATP6V0D1, ATP6V1C1, BAX, BIN1, BLVRA, CALM3, CAMK2D, CANX, CD109, CD151, CD2AP, CD9, CDC42, CDK2, CMPK2, CNN3, COL1A1, COL4A5, COPA, COPB1, COPB2, COPS4, COX6B1, CPE, CTNNB1, CTTN, CYCS, DCTN1, DCTN3, DIP2B, DKK3, EEF1A1, EEF1A2, EIF3C, EIF3H, EIF5, EML2, ENG, EPB41L2, EWSR1, EZR, FERMT2, FLII, FUBP1, GALC, GAPDH, GART, GNAI3, GNS, HPRT1, HSP90B1, HSPA8, HSPD1, ILF3, ITGA6, KCTD12, KLC1, KRT8, LAP3, LCP1, LIN7C, LTA4H, MACF1, MAN2B2, MAP1B, MAPK1, MCAM, MCM3, MLKL, MMS19, MYH9, MYO1C, NEDD4, NLN, NT5C, NUCB1, NUCLEOLIN, PAFAH1B1, PDHB, PDIA4, PDXK, PGD, PGP, PHB1, PKM, PLEC, PLSCR3, PMEL, PPIA, PPID, PPIH, PRDX2, PRDX4, PSMA1, PSMA2, PSMB6, PSME1, PURA, RAB14, RAB1A, RAB1B, RAB7A, RCN1, RPL28, RPL29, RPL35, RPS12, RPS8, RPSA, SDC4, SEC23B, SEC24C, SEC31A, SERPINF1, SF3B3, SHMT2, SLC45A2, SMPDL3A, SNX1, SRI, STAM2, SUCLG1, SUGT1, TAGLN2, TBC1D9B, TSPAN4, TTLL12, TXN, TYRP1, UBE2V2, VAMP8, VCL, VDAC2, VPS28, VPS35, WDR77, YKT6

Column: 41598_2024_51427_MOESM2_ESM.xlsx-8_ShScr_TMZ_Jensen_Enrichr-Unnamed_43
Caption: DMSO and shMfn1 TMZ cells, respectively, detected in three replicates per condition (Supplementary Dataset **S1**)  Supplementary Dataset S1
Genes (142): ABCE1, ACAT1, AGA, ALB, ALDH7A1, ALDOA, APOD, ARL3, ATP1A2, ATP6V1A, ATP6V1B2, ATXN10, BIN1, BLVRA, CALM3, CALR, CANX, CCT3, CD151, CD2AP, CD44, CD9, CNN2, CNN3, COL1A1, COPA, COPB1, COPB2, COPS7A, CORO7, CS, CST3, CTBP1, CTNNB1, CTSA, DCT, DCTN3, DDX6, DHX9, DIP2B, DKK3, DLD, DNM2, DPP7, DYNC1LI1, EIF3A, EIF3E, EIF3L, EWSR1, EZR, FERMT2, FKBP4, FUS, GAPDH, GLB1, GRB2, GRPEL1, GSR, HSPA2, HSPD1, HYOU1, IDI1, ITPA, KLC1, LACTB2, LAP3, LCP1, LDLR, MACF1, MAP1B, MCM3, MCTS1, MFGE8, MMS19, MYH10, MYO1C, NAPG, NCSTN, NES, NPC1, NRAS, NUCLEOLIN, PCOLCE, PFN1, PICALM, PMEL, PPP2CA, PPT1, PRDX1, PRDX2, PRDX3, PRDX5, PRKACB, PROCR, PSMC3, PSME1, RAB5C, RAB7A, RAP1A, RPL23, RPL26, RPL27, RPL28, RPL29, RPS25, RPS3A, RSU1, RTN4, SCRIB, SDC4, SERPINH1, SHMT2, SLC25A5, SLC3A2, SNX2, SNX5, SOD1, SRSF2, STAM2, STAT1, STX12, STXBP2, SUCLG2, SYNGR1, TAGLN2, TBC1D9B, TCN2, THBS1, TIA1, TLN1, TLN2, TOLLIP, TPP2, TPT1, TSPAN4, TUFM, USO1, VDAC1, VDAC2, VPS26A, VPS35, WDR77

Column: 41598_2024_51427_MOESM2_ESM.xlsx-8_ShScr_TMZ_Jensen_Enrichr-Unnamed_44
Caption: DMSO and shMfn1 TMZ cells, respectively, detected in three replicates per condition (Supplementary Dataset **S1**)  Supplementary Dataset S1
Genes (137): ACOT2, ACOT7, ACTN4, ADPRH, AGRN, ALDOA, ALDOC, API5, APOD, APOE, ATP1A2, ATP5MF, ATP6V0D1, ATP6V1A, BAG6, CALM3, CALR, CANX, CAPG, CCT2, CD109, CD44, CLN5, CMPK1, CNN2, CNN3, COL4A5, CORO7, CTNNA1, CXCL10, CYB5A, CYCS, DDX6, DHX9, DLD, DNAJB11, DNASE2, DPP7, DYNC1LI1, DYNC1LI2, EEF1A2, EEF1D, EIF3A, EIF3I, EIF3M, EIF5, ERP29, EWSR1, EZR, FARP1, FERMT2, FKBP4, FLII, GAPDH, GNB1, GNG12, GNS, GPNMB, GRPEL1, GSTM2, HAGH, HGS, HNRNPD, HSPA1A, HSPA4, HSPD1, IQGAP1, KCTD12, LCP1, LDHA, LDHB, LGMN, LIMA1, M6PR, MAN2A1, MAN2B2, MCM4, MET, MIF, MTPN, NECAP2, NES, NT5C, OTUB1, PFKM, PFN1, PGD, PKM, PLD3, PMEL, PPIH, PPP2CA, PPT1, PPT2, PRDX2, PRDX5, PRKACB, PRKAR1A, PSMA2, PSME2, PURB, RAB5C, RAP2B, ROCK1, RPL10, RPL24, RPL27, RPS23, RPS5, SDC4, SEC23A, SERPINH1, SFN, SHMT1, SLC25A5, SLC45A2, SNX2, SNX6, SRI, SRSF1, STAM2, STRAP, SYNGR1, TBC1D9B, TLN1, TMEM106B, TPP2, TSG101, TXNDC9, TYRP1, UBR4, USO1, VCL, VDAC1, VPS28, WASF2, WDR77
